Paper: PMC1065256
Gene lists read by software from the paper's tables and supplementary files (Rummagene). Names were converted to human gene symbols, whatever the organism studied; row order is not kept.

Column: gki296.nxml--Disease_gene
Caption: found associated with each disease from the training dataset ranges from 11 to 198 (**Table 1**)  Information for each disease, showing terms associated with disease name (Associated terms), terms annotated to the disease gene (Annotated terms), number of terms associated with disease name and also used to annotate the disease gene (Common eVOC terms), number of common terms falling within the highest four ranking terms (Terms ranked in top 4) and total number of candidate disease genes selectedUGT1A1PAX3WT1APOEBCL2BLMIGF2HLA-BDMDHBBRB1BRCA1MYCNLDLRERBB2
Genes (15): HBB UGT1A1 BRCA1 BLM RB1 IGF2 MYCN HLA-B APOE LDLR ERBB2 PAX3 WT1 BCL2 DMD
